Paper: PMC6745993
Source: Rummagene, which extracts columns of genes from supplementary tables. Genes are given as human symbols even where the study used another organism, and not in the table's order.

Column: hs9-2-e44-s001.docx-0-Complete_coding_region_coverage_15_54
Caption: Supplemental Digital Content
Genes (14): BCOR, BCORL1, CDKN2A, CEBPA, CUX1, DNMT3A, EZH2, IKZF1, KDM6A, PHF6, RAD21, RUNX1, STAG2, ZRSR2

Column: hs9-2-e44-s001.docx-0-Hotspot_coverage_39_54; hs9-2-e44-s001.docx-1-Hotspot_coverage_39_54
Caption: Supplemental Digital Content
Genes (39): ABL1, ASXL1, ATRX, BRAF, CALR, CBL, CBLB, CBLC, CSF3R, FBXW7, FLT3, GATA1, GATA2, GNAS, HRAS, IDH1, IDH2, JAK2, JAK3, KIT, KMT2A, KRAS, MPL, MYD88, NOTCH1, NPM1, NRAS, PDGFRA, PTEN, PTPN11, SETBP1, SF3B1, SMC1A, SMC3, SRSF2, TET2, TP53, U2AF1, WT1
